Paper: PMC5670244 (part 10 of 24)
Source: Rummagene, which extracts columns of genes from supplementary tables. Genes are given as human symbols even where the study used another organism, and not in the table's order.

Column: 41598_2017_15221_MOESM6_ESM.xlsx-GlattOut-Unnamed_73
Caption: The constructed network contained 21**5**  Supplementary Table 5
Genes (999): MTRR UNK RIOX1 FTSJ3 SIPA1 PLCXD2 TBC1D30 YTHDF3 C18orf54 METAP1 PXN HDHD2 NCF4 RPL37A HNRNPK TAF9 IGSF8 KPNA3 ZNFX1 DENND11 NFIL3 RGS10 RPL19 SUMO3 DOCK5 TADA2A SCPEP1 LILRB4 FAM177A1 MAGOHB NAT10 ZNF652 STXBP2 MAP4K5 PREX1 RAB11FIP1 MLH1 RPL18A RNF40 RANBP6 RAC1 CDIN1 DCAF16 USP12 GOSR2 KLHL8 MED18 PPP3CA TP53 NUCLEOLIN ZNF337 RBM23 THOC1 ZBTB1 GATAD2A EBP WDTC1 TYMS TCP11L2 RORA PPP1R18 KIF13A MAPKAPK5 RPL32 TRMT6 KIAA0319L SH2D1A MBOAT7 SLC26A6 PHF10 SLC38A1 BLTP3A DZIP3 NPAT STAG2 SUPT16H TIPE1 RAB3D RAD21 ZNF106 UBA2 HABP4 HECA PPM1F ZNF382 METTL18 SP110 RC3H1 HLTF WDPCP PIP4K2A SOS2 RHOT2 NBN EXOSC2 SETD1B DNAAF2 NFKBIA CLK3 RGS18 GLRX3 TM9SF3 FLOT1 HMGB2 TAX1BP1 CWC25 ZUP1 NUP37 XKR8 NEK7 ZNF24 TMUB2 RPS27A PLCG1 VCP LRTOMT FAM53C ZBED4 DVL3 SNX13 SIGIRR AFG2A ORMDL3 PCMTD1 GCA SHOC2 EBAG9 TNK1 SLC30A9 TRIP12 RTF1 KMT2E ZNF18 PMS2 BRD9 RNF130 INTS7 LRRC41 CCNDBP1 ZFP30 GTF2H4 ZNF416 NPM1 EXTL3 GPRIN3 RNF19A LPAR2 ZNF117 DNMT1 HERPUD1 PAX5 ROCK1 UXT GMIP RAB5A CIAO3 RELA ATP5MK SLC35B3 ILF3 CMTM1 UBB RP2 YIPF3 RFX7 DNAJC2 LIMA1 TSPYL2 SPOCK2 OPTN LYRM2 RASGRP4 DCTN4 PURA PLXDC2 HIPK3 RPS19 CYP2U1 CDK19 NCBP2 TMEM116 BEST1 RASGRP1 TOPORS MYL6 LYN PPP1CA METTL2A KDM6B MFSD8 TM9SF2 TALDO1 KDM4C PRSS33 GIMAP1 PRPF39 NFAM1 UBE2W CAPZA2 NDUFAF4 TIMM23 RAB24 COMMD7 RPL7A CEP57 COPS8 TNFRSF14 SAMD4B PTGS2 RERE PPP1R3B MTA1 SETX PPM1B KIF22 RPL26 TIMCC FTSJ1 LBR JDP2 CREB5 MYH10 NRBF2 SLC14A2 PHF23 WLS CRLF3 MIS18A CCDC91 TBL1X SOCS4 JMJD4 NUP210 NADK DNAJA3 VASP GSK3A IP6K1 PIBF1 RASSF3 TMEM154 H3-3B SKAP1 TAB2 ZNF248 RELT MTAP TNFRSF1A GPR183 GIT2 NDRG1 MXD1 RPL30 HAUS4 MFGE8 IER2 MRPL10 RPL23A RASSF2 GGA3 ZGRF1 MAP4K2 PRKACB FLII ZNF580 PIGU S1PR1 WDR46 ZNF426 REPS2 MARK3 LARS2 SUSD6 HARS1 LRP10 ETS1 TSC22D4 TRPV2 RAB11FIP3 CA5B ZNF644 NUS1 PAK1 DYRK4 TTC31 FNDC3B USP4 RNF19B SLC49A4 KIAA0232 ZNF438 SIRPA FNIP1 GTPBP4 GGA2 RPL34 MDH1 UFL1 NOP58 NUDT21 RAB1B PIP4P2 RPS6KA1 THOC5 KLF12 PIK3CG PILRA RRP8 USP24 RBCK1 LEO1 EXTL2 LTBP2 SIGLEC9 CSF2RB STX3 PMPCA RPS27 GRAMD1A MYO9A NUP133 IFITM2 SH3BP5L MAP1LC3B ZNF563 RPL22 NPEPL1 WDR26 TAB3 VAMP3 MED9 NUAK2 TRPM7 NUP98 RAB7A TTYH3 PYHIN1 UTP25 CDK5RAP1 ZFAND5 MCTP2 RTTN R3HDM4 GALNT12 SMARCD2 OSBPL2 PALS1 PPM1G TMEM18 FANCC DENND10 FAABTP UCHL3 CEP170 INTS3 PLIN3 SCMH1 PHPT1 RWDD1 SLC25A5 TONSL RGS2 STAT5B ZNF510 MLKL ZNF721 FAM120A GALNT3 CSF2RA MMAB LPCAT3 SDAD1 STX10 SNRPD3 NOL11 ZHX1 EVL ERG28 RAB5B TRAF5 PIGY RPL10A S100A9 MTHFS PTEN HNRNPR FOXO4 WWP2 KPNB1 CDC23 GTF3A MAP2K4 PASK DOCK10 FBXO21 UIMC1 CHUK ZER1 GABARAPL2 UBAP1 NVL RXYLT1 TBK1 PRKX TRIM39 PTCD3 WDR41 INKA2 FCGRT TFAP4 GAB2 SEC22A FPR1 RNF10 PDCL PDE6B ZNF22 TBC1D3 RAB35 MARF1 MIGA1 PLAC8 PAFAH1B3 MCU ZMPSTE24 NKAP RPUSD1 GLMN GPR160 RAB33A RPL9 USP37 PLEKHG4 DCTN5 GOLGA2 TIMM22 GRB2 TCEA3 SKAP2 RPL39 RPL36A UPF1 UNC119 MTMR3 PSMC1 ATXN10 ZBTB24 COIL CHPF2 SPNS3 UTP4 RER1 MAML1 PSEN1 NACC1 PLXNA3 SLC43A2 CREBBP RAD54B MPZL3 VMP1 GSTCD SENP1 UBQLN1 LANCL1 USP32 SCYL2 SPG21 ZNF358 NBEAL2 PAN2 ZNF146 RTN4 POLD2 LETM2 SLC12A9 FBXL20 NOL7 DNAJC3 RXRA STARD7 NCOA5 FBXO11 ZNF263 TTC24 MNDA CTBS PHC2 PRKCD MYO9B CHST15 LAMP2 MOAP1 FASTKD2 SHMT2 BIN3 PRKD2 PCYOX1L MRPS30 KMT2A DPH2 PTPN4 EIF4B YPEL1 MTF1 RAB21 CTSD UBXN2B NIN ZNF292 OSBPL11 LDAH SACS PMF1 NAE1 TAF1D ZBTB40 TSC2 COP1 PIK3C2B WIPI1 TRMT61B PECAM1 SRSF10 RCBTB2 FBRS ITPRIP ZFP62 PLEKHA2 RDH13 NAIF1 RPLP1 PTPRC MBP KIF3C TBC1D10B PINK1 MOB1A TKT DGKE ZNF37A PIN1 RGS19 MRPS2 YOD1 XKR9 NECAB2 H2AC18 MARK2 STK39 NUP205 RPF1 SORL1 PPP4R2 VAMP4 USP8 NOD1 SPAG7 TGIF2 ZEB2 FURIN CILK1 CFLAR LBH MKRN1 GPR108 PIK3CD STAT4 STK40 DCP2 RHOG LCK ZNF322 SPOPL LST1 PIK3R5 CAMKK2 SMARCAD1 DDX3X DENND5A PDZD11 CARNS1 NCOA2 PPP1R15B ZNF706 CSF3R DOK3 PXK SMC5 TAOK2 SRRM1 ITPRIPL2 NBR1 PYCARD LILRB1 STAT3 CENPL ZNF420 NLRP12 CD53 CORO1C TST MKS1 CASP9 HMGCR PYGL SLC8A1 MCM3 PAM USP9X ZNF778 SS18L2 GPCPD1 RTN3 PREPL RAB1A DEF8 MRTFA CDC50A TRUB1 OXCT1 SLC6A6 SIPA1L2 RRP1 TRAP1 WNT10B STX11 FBF1 NARS2 TNFRSF19 ST6GAL1 SCYL1 CAND1 MSL1 DDB2 RNF111 WDR89 BPNT1 XPO6 SCAF1 MATR3 ZFYVE16 ZBTB34 IFFO2 RIT1 RCOR1 SP1 MRPL24 PELI2 TTC39B MINDY1 KBTBD2 SMC6 UQCRC2 SUPT4H1 POP5 RABL3 RPS20 SPICE1 ZNF296 KANSL2 PI4K2B PLEKHG2 NDEL1 WIPF2 ZNF549 PEX1 ZRANB2 USP36 PPP2R3B PPM1A UBTD1 YPEL5 RNF149 TP53I11 PPP1R12A FAM3C KPNA4 TBC1D10A TGFB3 CDKAL1 HNRNPH2 LIMK2 TDRD3 MBNL3 FOSL2 RSPH14 IER3IP1 MRPS27 SRGAP3 TSSK3 MAEA TMED1 RIPOR2 FCRL3 MRPL42 ZNF507 KRT10 SRGN UBE2N DEDD DDX47 TGFBRAP1 TSEN2 CARD8 ENOPH1 ELMO1 HEATR1 NHLRC2 RPS6 NOP2 WDR3 DNAJB6 MTLN FLOT2 IRAG1 TRERF1 ZAP70 PANK2 ZNF396 PGAM5 UFM1 SPON2 CNOT9 SEMA4D SLC25A36 SURF6 IRAG2 ZBTB5 SCAMP4 SFXN5 RPS4Y1 METTL5 TRIM25 KDM6A KIF27 CXCR1 DGCR2 ZNF148 TMCC3 POLR1C TLR1 GIMAP5 GLO1 CTDSPL2 WAS RPS29 SELPLG DNPEP OAZ2 PSENEN RPL35 ZNF319 REXO4 HSF2 METAP2 SLC25A44 RFXANK TET2 DBR1 DGAT2 SDHB COX10 TMEM115 SPAG1 MMADHC TRIOBP CPEB4 ZNF514 EGLN2 SPOP NAA30 CSPP1 ZFAND6 KCNE3 TMEM223 ZNF836 TMEM161B YWHAZ CLNS1A CLEC4D ZMYM4 SRPK2 PDK3 TMEM97 CANT1 CIRSR SUB1 PRMT7 IRF2 TSLIG3A DVL2 NSMCE4A KRT23 PCM1 SYNPO DDX50 ERCC4 SCAF11 CCDC51 KPNA1 KIAA1143 PRKCH TBCC SMYD5 SLC35A1 SELP EGLN1 NDUFB6 PIP4K2B RAB18 NPL ZNF649 SPRN MEGF9 VPS25 RPS4X SUMF1 KRI1 ZSCAN21 NACC2 PITPNM2 MLLT6 DNTTIP1 NDUFV1 SQOR PNO1 TTLL1 TRIM27 FAM120C CXCR2 EXT2 SPI1 SLC16A3 DCK TFE3 TAOK3 PPP3CC SLC29A1 MYO1F PAK2 TIMELESS INO80E SETD1A SPAG9 RUVBL1 TIMM21 RPS6KA5 TOMM70 DIS3L SLC4A4 SUMO2 STAT6 FBXO38 CLEC4A THUMPD3 PSMD5 CHST11 XRCC4 MRPL46 PDLIM7 NEDD1 ZFAND3 SGTA SSR3 PKN2 PTPN18 DNAJC27 SLC16A1 MAP3K3 ME2 RSAD1 TRAF1 TRMT1L GAB1 TAF7 ZBTB41 XPO4 EID1 COQ10A MOB3A PTPRK LRRK1 NAA50 SPATA2L TMEM127 RALBP1 SLC15A3 TASOR2 DDX18 ZMYM5 FCGR2A UBE2B STK25 ZBTB25 TTC3 DROSHA RPL27A CEACAM3 COPS4 WDR4 STN1 H3C4 GNB2 FMNL1 TBPL1 QPCT C5AR1 ZNF143 ZNF746 TIMM50 NUMB MOGS STARD9 EI24 LAS1L USP19 MAPKAPK2 ELL ZKSCAN3 NDUFS5 DLAT TOR1AIP1 EIF2B4 SEC14L1 NCLN NUP214 RASGRF2 RNF166 PRKAR1A SKA2 RNF38 HRH2 RPS13 SECTM1 MAPK9 GFER RAB30 SMAD2 RPL4 DEXI SIT1 ZNF439 PPP6C NUDCD2 USP9Y ZNF451 NCOA1 NFE2 CRISPLD2 ZNF512 ZNF839 SP3 SLC11A2 MRTO4 METTL16 RAF1 YPEL3 WDR12 DDX59 CYRIB SBNO1 LDHB EDEM3 LAMP1 HGH1 SLC9A8 PDCD2L ELP3 TNNI2 ULK1 ING3 PAIP2 ZNF688 RHOH OR52K2 MARS2 ITK CUL1 TBCK GLT1D1 SLC11A1 FKBP8 MANEAL NCF2 ZNF516 NAPRT CRBN RBM47 ZNF775 HSPA14 PLSCR3 TMEM59 RAD17 LAX1 RNF24 SDCBP SRSF8 STAU1

Column: 41598_2017_15221_MOESM6_ESM.xlsx-GlattOut-Unnamed_75
Caption: The constructed network contained 21**5**  Supplementary Table 5
Genes (971): NDUFS5 UBIAD1 ZNF394 CLK3 CAP1 FAM53C SPTLC1 RTN3 YPEL3 TMEM229B RPS27A NUP188 RAB31 THAP11 ZNF697 MCM8 RCAN3 POLR1C MTA2 MSL1 ZNF519 FANCC NVL WDPCP DCTPP1 XPNPEP1 OSBPL11 NOP58 STXBP2 HTRA2 SRSF1 RDH13 USE1 ST3GAL6 NOP56 MRPL43 HEBP2 PHOSPHO1 DOK1 CYB5B WDCP MRPL39 COP1 MRPL11 ZYX ZNF468 WAS UBL7 LSM10 PPM1B RGS2 RPS27 RPL6 PPP1R21 RRS1 CKAP5 TLR1 PHB2 SCMH1 MIMS1 RAI1 SAMD8 NDOR1 RPS14 COPS8 PGAM1 PBX4 TST ERGIC1 TSPAN31 TFE3 SOCS5 MAK16 YIPF5 KLF6 CD200R1 RAB7A ZNF644 GUF1 FKBP1A ULK1 MAPK13 H2BC18 SRSF10 MAN1A2 RPS4X SYF2 BST1 PHF12 PDCD10 RPL7A RNPEP DNAAF11 TNRC6C FYB1 ZFYVE1 FHOD1 RPL13A CCAR1 SLC10A7 PRKCQ CSTA ZZZ3 FLOT2 PPP2R1B RASGRP4 MRPL32 ZNF148 MOCS2 FFAR2 PCGF6 RRM2B CTSZ MLLT6 ZNF639 MOB3A GPR160 POLR2C TBCC NUMB RANBP6 ZBTB7B RPS5 RPS20 GNAI2 TTC3 C5AR1 EDEM2 TRAPPC5 ZNF607 ST8SIA4 ZNF318 MCM3 RIT1 MARF1 LRRN1 RAD23B PIK3R5 SUPT4H1 EHBP1L1 TSPYL4 IMMP1L MXD1 KDM4B EHD1 NDUFB2 CLNS1A SNN NR1H2 DDX20 SLC25A26 SIDT1 PACRGL PACSIN2 CHD9 RPS27L POM121 RASL11A TSPAN17 TOMM70 PRKX SERPINB8 EIF3B CLDN9 MTMR14 BRD4 COX10 SCAMP2 CUEDC1 RAD54L2 CDKN2D MTX2 SMARCB1 NIT2 RPS11 EEF1AKMT2 TMLHE TANK RPL18A GLOD4 RAB10 DEF8 NFE2L1 KDM3B HNRNPK POLR3C ZWILCH NCF4 MBNL3 ZNF23 TBC1D2 NOD2 MAPKBP1 SURF2 PXN ZC3H4 SRF PDCD2L SAMTOR LRG1 R3HDM4 RAC1 SH3BP5L VPS4B NEU1 ZC3H11A NECTIN1 IDS DNAJA3 FANCF MPRIP TNKS2 SLC26A2 RNF157 H3-3B RPL4 RPS6 XPO4 ATXN7L3B HEMK1 PDAP1 RHOA SIGLEC7 NBEAL1 SON ZNF37A TRMT5 ZMYND11 ELP4 NAA15 NCOA5 CXCR4 NECAP1 PLP2 TSPAN18 MLX GCA PI4K2B NEMP2 NUP88 LTO1 TMEM81 TMEM126A MRPL3 TAGLN2 PEX2 UFM1 CMTM2 MRPS7 RB1 OPA1 LILRA2 FASTKD2 SHISA5 SEC14L1 ZNF593 FOXO3 RPL27A NOC3L ITPRIP METTL18 COPE PLEKHG3 SIRT7 TOR1AIP2 RPL21 EXOSC8 PIK3CD EIF2B1 RNF141 MOSMO ZNF746 RPS29 NEK1 OS9 CYRIA STAG2 MAML1 TYMP PRKAA1 TMEM11 GCSAM CDIPT MTIF2 SP3 PLRG1 DHX15 PTGDR2 VSTM1 MMAB PRDM8 POLR1E LAMP2 DHRS7B WIPF2 ITGB1BP1 TBC1D14 TRMT6 SEPSECS COQ4 MBP DEDD2 MTRF1 PPIH ZNF646 STARD9 CRK EIF1B RPAIN RPL19 TNFRSF1A UPF1 NPEPPS GSK3B SLC71A1 RASSF2 UHRF1 PPP1R15B QSER1 COMMD7 TLR5 RABL2B SOCS2 SHPRH TP53I13 HNRNPH1 PCBP1 YWHAB SEMA4B FXR2 MRRF JMJD4 RNF130 NOTCH1 TMX3 UBL4A RAB35 WDFY3 BMS1 RALA SAMD10 LAPTM4A RAD50 STUB1 SPINT1 DOP1A SH3GL1 NCF2 FBXO5 LILRB4 ZFYVE16 NFAM1 NIPBL ECI2 LRTOMT CDK8 TECPR2 HSDL2 TNRC18 PAQR8 DCAF12 SNX30 GRSF1 POLR3H PCDH9 KRR1 FRAT1 SMPD3 MYH3 PKN2 PRKCD TMEM115 DZIP3 SNAPIN SLC2A3 CYP2U1 SBF1 FBXO21 NR2C2AP PGK1 RP2 NRBF2 PPP1R9B REPS2 TRAF1 MSL2 MEGF9 ZDHHC12 CTBS XRCC5 TSC22D4 RASGRP1 LRBA NMNAT1 SLC15A3 TMCO6 SEMA4C RHOG GRAMD1C MTREX DHCR7 DHTKD1 LY9 TPD52L2 TRAPPC8 POGK RAPGEF6 PLD4 MAP1LC3B2 RPS12 DNTTIP1 ZNF263 THOC5 ZBTB38 KCNA3 BIN2 THOC2 DPH2 SP1 C18orf32 MRPL58 SLC38A1 UBXN11 PPP1R8 TBPL1 LYRM7 STAT5B LDB1 TARS1 MACROH2A1 UBP1 PUM3 SLC25A11 ZNF274 LANCL1 ZNF24 GLUL TNFRSF4 KLHL18 SELL DAZAP2 PPP3R1 UIMC1 STX3 PINK1 CCNY RAB1B NCK1 MRPL24 DYNLT1 PKIG FNBP4 SYNJ1 TTC27 PDZD11 METAP2 RAB5C CDK5RAP1 LRATD2 TAB2 SPG11 RIN2 GNAQ PSAP TOR1AIP1 GALNT7 SLC16A3 RPS13 CLIP1 ZNF581 SLC11A1 IFNGR2 MTMR3 TBX21 DOK3 ZNF251 ZNF529 PCID2 LSM7 USP4 GPBP1L1 ZBED4 GATAD2B JDP2 CHMP2B ZNF32 ZC3H8 TMC6 ZNF414 SNRPD2 CHMP1B ZNF564 MYO9B UGT8 TM9SF1 KRAS PIGL PELI2 RGS19 CARD8 ETS1 DYRK4 NDUFS7 SRGN NDEL1 SRSF7 SIGMAR1 RALY PIP4P2 ZDHHC5 PLEKHB2 GPSM3 TM9SF3 KCNMB1 SH3BGRL2 SFXN5 SLC14A1 MAST3 MBD6 LHFPL2 SLC39A11 EIF2B3 RARA PFKFB4 TRAP1 SLC25A36 RPP25 SLC12A9 MINDY1 CCNDBP1 YARS1 ZNF146 UBA1 NONO PSMB2 PJA2 LEO1 SPI1 CUL2 NAB1 TET2 CWC25 MAPKAPK5 ERAL1 PTPN12 DOCK5 PLCG1 USP9X CADM4 MRPL36 CEP290 PCNP DGKH IMPDH1 MANSC1 FAR1 YIPF3 ZNF451 TXN RIC3 SRSF11 POLR3E KCTD21 UBXN2B ZNF804A RNF24 MAU2 EFCAB7 PRMT1 TMCC3 R3HDM1 RFFL GSDMB TM6SF1 UBR3 UQCRQ YPEL5 GNL2 RALGPS2 URI1 TALDO1 RAB11A PPIL2 PDLIM7 TOP1 SUGT1 LIN7A LCK OSBPL2 TLE4 MAP2K4 FBXO25 ZDHHC18 KDM2B DNAJC10 STXBP4 MAP3K12 USP5 MSN POLR2M POT1 NOC2L ZER1 UBAP1 TPCN2 TMEM14B LILRA6 VPS13A ISYNA1 TRIM28 LPIN1 TMPO PPTC7 GRB2 RPL5 KDM1B TMEM91 ZBTB4 UBE2W CYP4V2 MCCC2 MKLN1 SASH3 ZUP1 DENND5A PHC2 SPICE1 SNU13 CDC42EP3 EIF1AY TRAF5 HAUS3 KIAA0513 GMIP GNL1 FBXO31 CMTM6 TBC1D10B ZNF628 RPL31 NRBP2 RABGEF1 MYO1F IQSEC1 HLA-E RAF1 TOP2B RGL2 FBF1 PPP1R12A EIF2B5 METTL25B GNB2 IVD PGD SDHB MIDN DRG2 CREBBP TMED3 MAP3K4 TRPM6 EXOSC7 HCK NUP37 ZCCHC4 FNIP1 MTX3 UBE4B RAB5B VAMP3 SUZ12 FAM91A1 RPTOR MYBL1 DGKE LDHB EIF4EBP2 CANT1 PRKAB2 IST1 MED10 KIF13A GPX7 GIMAP5 COPS7B TAF6 PATL1 SSRP1 GABARAPL1 SMARCAL1 RPP38 SPP1 USP24 GK STARD5 NOP53 SYPL1 RTN4IP1 UBTD1 CMAS SF3B3 PDCD4 NOL11 KCMF1 SHOC2 PTP4A1 WWP2 KIAA0232 LIMK2 PARP2 UNC13D HECW2 TBC1D1 STX11 RRP1B VASP GTPBP4 SRI PRR14 RPL23A PYGL SAMD3 UBR2 TYW3 VPS33B GOLGA6L9 WDR89 CSF2RB MARK2 ZNF248 CASD1 SLAMF6 CBFA2T2 MEFV ELAC2 TLR8 ZNF438 LTV1 TMEM220 ST6GAL1 SUMO1 LMBRD1 SMARCAD1 RAB11FIP1 N4BP1 NIN TMBIM4 STAU1 TMEM59 VNN1 RPS2 NCOA1 SNRPE UQCRB NEDD9 VTA1 TRIM59 DNAJC30 UBE2N GMFG FBRS PRKACB PIGH TOPORS DENND10 ZNF12 GOPC FECH RPL36A WSB2 TRPC4AP TMUB2 MOSPD2 CHIC2 RAB1A CHMP3 DROSHA ZFAND3 ZFP62 TEFM PAK2 TLR4 LMLN GABARAPL2 CELSR3 RPS15 LARS2 MLKL SELENOM PREB SBNO2 LPCAT2 DENND4C PEAK3 SH3GLB1 TIMM23 MED31 MPHOSPH9 ZC3H14 SLC12A6 PABPC4 XPO6 USP15 USP9Y YPEL2 ZNF276 MORC2 ZNF583 DYSF NRBP1 LPAR6 DNAJC2 TYK2 SETD1B FCHSD2 FYN NADK CCNJL DHX34 SMARCA5 TSR1 KIF3A NME2 TMEM127 ZNF780A OPTN OXCT1 YWHAE NUAK2 PPP4C TP53I11 SLC44A2 SSR1 FGD3 CLEC7A PMVK SQOR CEP19 SNX13 DDX50 RPL35 CRISPLD2 FMNL1 ZBTB1 KLHL2 SLC30A4 MINPP1 SUV39H1 NDUFAF4 ZBTB41 RINT1 SDCBP INO80E SLC27A1 MGAM SNX5 LRPPRC NFIL3 FXN HDLBP PLEKHM1 KAT8 RXRA SVIL STAT6 HNRNPH2 POLD2 UBE2B MIER1 FBXW8 EP300 WDR3 KLF3 NUCLEOLIN LOXHD1 DSE TRIM16 PLEKHF1 SLC4A7 LYN SNAPC3 XRCC4 GOLGA2 SPOPL HADH RCOR1 VPS26A RNF166 ZNF528 PTBP3 MOB1A PLD1 TUBA1A PTCD3 UBN1 IP6K1 ENOX2 MLF2 ELK4 MORF4L1 PTPRCAP ZNF550 COTL1 NOD1 USP32 DDX27 KCNJ15 CIZ1 STK39 RPL38 DMAP1 CBX1 IFT52 ZNF568 SEC22C UBE2R2 NGDN NXT2 PRKACA LBR ROCK1 WAC RPS7 STAT3 GAB2 MRPS10 S1PR1 NUP58 PPIE ZNF516 RRP8 TMEM156 GDE1 RBL1 PPP1R3B RNF13 MRPS17 RPL3 FRMD8 RNF149 CXCR1 ZNF567 CPAP PRPF39 CYRIB CSTF3 RPS19 MKRN1 GIMAP6 TLR6 IFRD1 PIN4 NFKBIZ ELP1 ICE2 NDUFV1 PILRA SACS ZNF267 FURIN RASSF3 DCAF17 ZNF117 HSBP1 ZNF185 RRN3 TRMT1 RWDD2B SP110 CEACAM4

Column: 41598_2017_15221_MOESM6_ESM.xlsx-GlattOut-Unnamed_77
Caption: The constructed network contained 21**5**  Supplementary Table 5
Genes (947): RPS7 GOT1 CPEB4 TLR1 FANCF RAB5C PI4K2B RGS2 SH3BP2 LAMP1 CAB39 CORO1C FOXO4 SLC43A2 RHOH ZNF385A SPRYD4 ELAC2 TGFBRAP1 NRAS YPEL3 USP48 TMEM161B ZFP3 EIF4A2 PSMC1 TPP2 KDM5D RGS1 ITK MAP3K4 JRK PRR19 CMAS MAP2K4 DNTTIP1 TXLNG CPAP GNAI2 TTC14 RWDD2B CYRIB SAMD8 PXN PLRG1 RMND1 CDC42SE1 SDAD1 SPI1 COMMD7 TRPC4AP BLTP3B ZNF860 PPM1A DDX3X ZNF746 HIRIP3 ZNF207 PPDPF ZNF84 RNF146 FLII RNF149 ZNF286A E2F3 PRKCD HDHD2 MRPS30 CEACAM3 NUDCD3 CLASP2 MAP2K3 ZNF416 PPP1R18 NPL TMCO4 HNRNPK SLC7A6OS TNIP2 LST1 SSRP1 SLC38A1 LRRC57 GFER POLR1F RCAN3 FIGNL1 CFAP97 ZNF546 ZBTB5 TMEM150B OLFM2 PPP4R2 RP2 GAB2 PPP1R15A STAG2 UBTF ITPRIP PEBP1 RPS14 RPUSD4 UBAC1 DENND3 MIS18A PPIH RTN4 MCTP2 KLHL21 SMC5 MVP DPH7 TMX3 SCAMP3 PIK3CD FBXO38 RGL2 ZWINT STXBP3 NOP56 CMTM6 MED9 TSEN34 PCYT1A RLIM ZNF551 HPS4 SEPSECS TLR2 NSA2 ZNF10 SLCO3A1 EHBP1 LRCH1 FAM91A1 PELI2 TBC1D10B PCIF1 MFSD6 CCNJL TMEM71 VPS37B CXCR2 UBE2R2 SKA2 SEC23IP PPP2R1B ST8SIA4 TBXAS1 IFNGR1 ZBTB34 WDFY3 TOMM70 SURF6 SLC35D4 MYL6 SNRPE PTCD2 SUMO1 ZNF775 RAD21 ZNF766 S1PR1 CEMIP2 PYGL BPNT1 UBXN2A UNC13D ELK4 LRIG1 COG1 PARP4 RPS3A NEK7 TDG SNRPF TNFAIP6 RPS13 MRPL1 SUV39H1 IGF2R RPL34 NT5C2 MSRB3 UCHL5 PTBP3 TLCD5 CLTC HBP1 USP37 TMUB1 RASA2 MBD6 YIPF4 RPS16 CSNK1D GMPR2 TET2 MIDN THRAP3 NFIL3 WDR26 NMD3 NR3C1 RAB7A DHX36 THAP12 GTPBP4 S1PR3 TMEM38B RPS29 NLRP12 TIMM50 THOC2 ZNF354A RAB32 PDPK1 ZNF267 CYP2U1 NAA25 WBP2 TMEM106A ZNF302 KLHL8 SORL1 HDAC6 LY9 PLBD1 TSPAN32 MTFMT UBN1 GRK6 TBCB STAT3 GSK3B PRKACA MARK2 RBBP9 RPL37A LLPH IKZF4 CUL5 RIC8A COX18 RNASEH2C SLC24A1 CWC25 OSBPL2 INPP5D LDAH POLL SNRNP40 SARAF TMEM184B OLA1 KCNJ15 MTA2 PDP2 MIER1 COQ10B VPS36 NFAM1 BKGD POGLUT1 MTMR3 TRIM8 KLHL25 RAC1 CPLANE1 ZNF804A SPG11 SKIL TRAPPC2L UPF1 NEDD9 HNRNPA1 MOB1A MAGEH1 PLIN3 PRPF39 RARS1 TSPAN18 ELP1 GNB2 NCALD PTGR3 RIT1 CAPRIN2 KLF12 RAB27A RAB21 PRMT7 MNDA NPM1 PAIP1 LSS FRMD8 MPZ S100A9 TBC1D30 ZBTB47 PPP3CA POGLUT3 GPN1 MXD1 STXBP2 RASGRP2 TPMT VASP DNM2 ZW10 NCOA5 MAP2K7 MSTO1 PHF21A TARS1 PRKAR1A STX17 PHF20L1 SSBP1 TMEM214 SRPK1 DPF2 PREX1 UFL1 ZNF507 FAM53C RNF157 CCDC14 SPNS3 YWHAE NHSL2 ZNF589 SIPA1L3 EEF1AKMT2 DHCR24 ZNF33A ZNF548 SLC7A11 OSTM1 TBC1D1 RPL39 VPS8 DNAJB4 OSBPL11 IFNGR2 NR1H2 SRGN MTHFD1 GOLT1B ZNF236 SPCS2 PLEKHG4 MED25 EBP CTU2 RPL29 H3-3B TRIM16 NBEAL2 NUP58 TMEM43 USP28 TADA2B RER1 RRP1B PECAM1 DLG1 PRKCB ZNF644 GALNT7 FURIN RAB5IF NSMCE3 PIP4P2 USHBP1 GOLPH3 TRIP4 MOB3A OSGIN2 FKBP1A LBR NDUFA5 REEP4 NOLC1 MBOAT7 GGA2 RPS8 LASP1 SLC30A6 YPEL5 RBM19 CXCR1 UBXN1 MBTPS2 TLE4 PER3 CD47 DPH2 CNPY3 SEL1L TOR1AIP2 PCNX2 CHST11 POFUT1 NDUFS3 COP1 PRPF31 RPS19 RPL35 MCM6 UBAP1 NUMB OTX1 ZNF337 RRP8 USP9Y VCP RARG SUSD6 SLC6A6 TMEM128 SPAG9 NLRC3 EGLN1 NGDN DAZAP2 CMTM2 TTC38 UBA5 TLE3 RCOR1 UPF2 TBCEL KNOP1 TNFRSF9 EXOC6 EP300 DPY19L4 MRPL9 SPARC CLIP1 SLIRP TNFRSF1B CFLAR TEX10 HADHB IP6K1 CARMIL2 TMEM164 SLC25A38 MTF1 UBIAD1 THAP6 NEK1 PACSIN2 RAB5B GNPNAT1 CYB5B CDA RPS21 VMP1 UNC119 ENTPD1 MANEAL PSMB5 NIFK OSBPL3 RPS27 TUT1 LOXL3 NUP98 PPP1R8 NRDC TG QTMAN RXRA FKBP9 SLC25A37 TFDP2 JDP2 ELAC1 SKAP1 SFXN5 TSEN15 NR2C2AP EZH1 EXOSC2 NKIRAS2 CTBP2 STX3 TUBG2 STK25 SH3BP5L PXMP4 TSR1 GCC1 MBNL3 RPL6 IPO7 NTHL1 DNAJC2 SLAIN2 SELPLG EXOSC9 SNAPC3 PLD4 SPEF2 VPS13A CMPK1 CHMP2B UBA1 SRSF10 DYNLT1 DYSF RCN2 FNIP1 MBP SHMT2 DCTD FMNL1 MBD4 SLC16A3 INPP5E RPS4Y1 SVIP PURB CHST15 COX11 VSIR FKTN DOCK5 PSMB2 POLR3D ITGAM SOWAHD ZNF285 PSENEN ZFYVE16 KIAA0930 TFIP11 YARS1 ZC3H7A GOPC UNG RTN3 USP32 KMT2C SGCB THOC5 MCM3AP RXRB TEC ZCCHC3 SP3 TMEM147 TOPBP1 PILRA PIK3R5 SLC35F5 MRPS9 GIMAP7 DOK3 TAF6 TAF5L LRRCC1 DHX34 LRATD2 ZNF841 ZSCAN29 STAM2 NCF2 TBC1D3H POT1 RASSF2 GPR160 SINHCAF PHF23 IDS SP1 SH2D1A PDHX LAMP2 RALB CWC27 LPCAT3 FLAD1 MSL1 PHC2 ZRANB2 RRP15 ZNF558 NVL RPS20 PPA1 RAB3D PANK2 SYT11 METTL15 RPL23A SCMH1 TNRC18 OSTF1 PHC3 STAT6 NRBF2 GCFC2 RPS6KA4 YARS2 CARD11 WDTC1 DIP2B TAF12 RASGRP1 CCDC88C S100A4 SRXN1 CANT1 KANSL2 SRSF6 MAGED1 DCUN1D1 WAC KIAA0232 RPS12 IGF1R WAS NOTCH1 ELOB SURF2 POLR1E DCUN1D4 MTAP ZNF813 RABL2B YDJC METTL2A NUDCD2 GOLGA2 ZNF544 ELOVL1 PNMA1 NOP16 TRAPPC8 MAML3 PGM1 LEF1 FLOT1 FKBP8 TMEM167B PELO ZNHIT2 NECAB2 QTRT1 CNBP NOL11 MED13 MANBA VPS4B PDIK1L CDKAL1 PPRC1 MAML1 DEF8 REEP3 NCOA1 PINK1 GDAP1 DHX30 ZNF213 GPBP1L1 RNGTT MRPS16 GMIP GIT2 MRPL43 RAF1 SP4 PHLDB2 TMEM39B ZNF571 RAB14 PTCD3 ST6GAL1 SLC30A4 RASSF3 TNFAIP8 EPHB4 MTCH2 RPL15 BNIP3L EIF2B5 SETD4 MRPL35 SEMA3C CASP9 GRB2 HGS TAF1D RMP64 UBE2V2 PURA TRAPPC5 PTGS2 NPEPPS DNAJA3 RBM23 MTMR10 VAMP4 COX10 RAP1A SIK3 GBE1 RAMAC DHTKD1 STK40 ITFG1 CLIP4 WWP2 EVL MTIF2 LYN MIF4GD SH3GL1 CEP57 TWF2 PFKFB4 UCKL1 PARP1 RAB11FIP1 SCML1 GRINA PLEKHB2 GLT1D1 CBX5 MYO1F SPAG1 CMTM1 DCTN5 EXOC2 POLD2 FGD3 RSKR RAD50 R3HDM4 NPEPL1 KPNB1 WDR46 RBM41 LAS1L VARS1 DCAF17 NUCLEOLIN MRTFA TMCO1 MDC1 DDX50 CXCL1 TPD52L2 ZFAND3 SNRPD3 SLC39A1 NOP14 RAD54L2 STX11 PDCD5 TMPO CNOT9 HIPK3 SHOC2 CHIC2 TXNRD1 IRAG1 XPO4 ELP4 KTN1 PRKAB2 ZNF552 S100A6 CASP4 PPID DCP1B PCNX3 ZNF7 HCK PHF12 RAPGEFL1 PLEKHG1 GAA ZNF619 UBE2B PRKCH ZNF512 WDR6 GABARAPL1 EIF4E3 RPL10A SIGIRR B9D2 FBXL14 RPL36A TK2 TBKBP1 RPL5 CRTC2 TMEM126A TMCC3 MRPS27 YTHDF3 QKI BUD23 JAK1 TNFRSF1A ULK1 MAP4K5 SQOR TM9SF2 HNRNPH1 MAPK14 ZGRF1 NECAP1 RNF130 GRAMD2B DIS3L SDCBP RPS27A ZNF184 NUBP2 SLC19A1 RHOG MED10 KDM5C FKBP3 PLB1 OSBPL9 TRPM7 PPP3CC ZNF106 OXER1 PDCL3 RRM2B SLC7A7 RAB1B SLC25A19 FBRS TXN SETBP1 HDDC2 EIF2B4 PPIL2 GLUL PSEN1 PITPNA ELL TRIOBP SLC15A3 MX2 PRR14 PPP2R2B TATDN1 ZNF510 PNPT1 TBK1 CRLF3 IPO9 PPM1F ZDHHC7 UBR2 TMEM127 HRH2 RPL27A ADGRE3 DPEP2 UBE2W ZAP70 ZNF555 LRPPRC LMTK2 NAIF1 GPAM TAB2 CNOT3 RORA FRAT1 KRIT1 NDUFS8 UBXN2B PMPCB ZNF467 NUDT7 TIA1 TRIM68 TYK2 PSMC3 NDEL1 SMC2 TMIGD2 TMC8 FBXO21 RAB1A TSC22D4 MALT1 WDR89 MCPH1 NAF1 PDLIM7 KIF20B HACD3 ZNF146 CD55 PEX1 SCRIB PPP1R3B GREB1 ZNF438 ELP2 TFEB RASGRP4 NFKBID KCNQ1 ZNF593 FOLR3 ZNF765 PIBF1 ETAA1 TALDO1 CSF3R RBMS2 SYF2 ZER1 PGAP1 ZBTB7B NIT2 ZNF83 PIK3C2B HIBADH VEZF1 TTC39C SERPINA1 LMLN TMEM59 RAB35 TFE3 WBP4 SOCS4 KLHL2 RGS18

Column: 41598_2017_15221_MOESM6_ESM.xlsx-GlattOut-Unnamed_79
Caption: The constructed network contained 21**5**  Supplementary Table 5
Genes (887): NCR3 SOCS4 WIPF2 USP9Y TOPORS FAM133B WASHC4 RPL37A MYH11 TMPO UBR3 OPA1 USP4 MDH1 P2RY13 TRIOBP EGLN2 MRPL24 FTSJ1 PDPK1 TALDO1 CD2AP USP11 DNAJA3 SDCBP MRPS18B PPP4C ZNF486 KAT8 MAP3K5 RPL4 CMTM2 CBFA2T2 MARK3 RPS20 SKAP1 CSTF2 ZC3H15 ZNF106 NOM1 PTPN12 PRPF39 HINT3 KIAA1586 EBAG9 MTDH COG2 WDR1 LETMD1 TBCC SORL1 MAPK9 MAP4K4 RPAP1 MSL1 TLE3 DEDD2 TMEM71 EP300 PAFAH1B2 ZNF251 SLC8A1 STAU1 QPCT CXCR1 RNF103 RHOH SAT1 DCAF12 RXRA CNOT12 DNAJB4 DCAF1 SRSF8 WDR5 LMO4 PDZD11 ZBTB1 GABARAPL1 RARG KCMF1 RNF169 TBC1D32 SIRPG SMARCD3 POP1 DRG2 INMT SFT2D1 ZNF761 ZNF91 TPD52L2 CXCR2 TECR TAX1BP1 GCFC2 PSMA5 ZNF589 RBBP4 DEDD PPP4R1 TIGD2 ENO3 YPEL1 RPL7 GIMAP7 XKR9 SEH1L FLOT2 RPL13A NME2 PIGW RPL5 ITPRIP UTP6 ST6GALNAC3 CREB5 RTN4 CCNK TCAF1 DMAP1 ETS1 TFE3 COQ4 PLXDC2 PAOX VASP RPSA NFKBIA NECTIN1 TNFRSF10C NLGN2 DLG1 DBNL USP54 VMP1 NUP98 HSDL2 DGLUCY ZFAND3 GPALPP1 KCNJ2 CKAP2 PRELID3B TMEM138 KRR1 CDC50A IL17RA MYD88 ERAL1 UQCRB ZWILCH UPF3A POC5 H3-3B TAF12 PAK2 IKBIP KCTD13 DEXI ELAC2 DPEP2 TMEM192 RARA CPEB2 MXD3 MID1IP1 TBC1D30 SSBP1 RYK RPL17 COQ10A NOP2 SHOC2 CLEC7A PYGO2 TRAP1 NADK RBM23 SLC25A19 SNX10 SAV1 NBR1 FKTN LASP1 SFMBT2 MYO1F TSG101 FKBP1A TLCD5 TSEN34 CMPK1 MARK2 KIAA0825 PPM1A PDXDC1 SLC12A6 GDI1 CEP70 ELAPOR1 YIPF1 DENND5A SPRYD3 COX16 OGFRL1 ZNF148 ZMPSTE24 PXN VCPIP1 ZNF570 SH3PXD2A STXBP3 HDHD2 RPL3 RABL2B RRP8 HAL UBE2W RRAGD MCCC2 MTBP SNAPIN GLIPR2 BTNL8 ZNF22 ZDHHC18 TIGD1 SAMTOR TBL1X DCP2 WDR18 RTTN SPAG7 RPS12 RPL38 PRKCQ MYH9 TGFBR3 ELP3 UNG THOC5 SHMT2 SH3GLB1 MYO9A SYTL3 PNPLA7 SIAH1 CCPG1 KBTBD2 RASSF2 RNF111 PPIL2 PSIP1 HINT2 PTPRC RP2 HIF1A TRAPPC12 LILRA2 SF3A1 RABIF MBIP MRPS21 GNA15 SLC38A1 KIAA0232 PSMC2 RB1 PARG FRAT2 TWF1 CNPY3 MIB1 MBOAT7 TMEM167A SAMD4B SLK SELENOI GLYR1 HNRNPA1 REPS1 RRP1B CPD RNF24 HECW2 YEATS4 SLC38A12 KPNB1 PDHB LZTR1 MAP3K12 TMCC1 RPL36A CASD1 IGF2R FBXO21 GLT1D1 TMLHE GMPR2 TCEAL1 DNAAF2 TRIM25 TCEAL8 ST3GAL2 PPP1R3B PPP2R2D SRP72 TRIP12 MAPK11 SUPT7L COX11 RPS6 DCTD UAP1 MYH10 RPS27 NUCB1 TIMELESS KDM4B EPS15L1 SNRPD2 CHMP3 OSTF1 IFRD2 MTMR3 GPN1 VPS52 ELF2 GOLGA7B MAP2K3 DNAJC16 GATAD2A MAGED1 PGK1 FAM120AOS OSBPL2 MRPL15 CCNDBP1 IL1RAP STX3 FAABTP PATL1 LIN54 PDCD10 ZNF254 GAB2 STK40 NUMB NDUFAB1 SNX18 SF3B3 NAA40 TLR1 CMTM6 STXBP2 NDEL1 TAX1BP3 H2BC18 HDLBP TAF6L PTCD3 RRAGB TMEM33 NUDCD2 MANBA TC2N NEDD9 GNAQ GTPBP4 PTBP3 VTI1A EXOSC2 SPI1 PDLIM7 CARD8 H3C4 RPS28 TESK2 MTLN GNB2 RPL39 SP140L UTP14A NUCLEOLIN RASGRP4 PRKD2 RPS21 DNAJC19 RSKR RNF130 HNRNPDL GFER GNAI2 ZNF79 NKRF DDX1 ZEB2 SH2D1A GPR160 SOS2 HEATR1 GTF3A NEURL4 STAT5B SLAMF1 SELENON NAT10 TBC1D23 NAT1 SMYD2 MRRF MTNAP1 QKI SYTL2 ULK1 FRAT1 FXR2 SPOPL PPP1CB PURA MPHOSPH9 SBF2 SPAG9 PCBP1 PEBP1 RHOBTB3 OTUD1 BUD23 PPP1R18 DDX18 DOCK5 TNFRSF1A RAB11A PLEKHO2 WAS TRIM39 WARS2 CSF2RB MTERF3 ZNF235 TMCC3 RPS18 PNKP UBE2H UBE2B SAP30BP RPS19 PRKCD TEFM FAM131A DCP1B GNL3 ZNF691 RPL21 SACS TBC1D14 PHIP FASTKD4 NOP58 NEIL1 TRAPPC8 ULK3 MKLN1 PRPF40A BAZ2A CYCS FOXO3 DOK3 SEMA4B TMCO1 OGFOD1 ITK IFNGR2 PRIM1 CELF2 RECK THUMPD1 MRPS10 RBM25 THTPA GPAM FAF1 HAUS6 EXOSC7 TBC1D20 NCOA2 KLHL11 PARP1 PRRC1 ZNF823 LPIN1 RAF1 ZNF419 PHF23 XRCC5 RIOX1 VAMP3 LY96 RXRB GOSR2 FAR1 NIN RAB21 TBC1D10B SH3BP5L YPEL5 UBA1 CDA PHC2 LSM10 SAP30 UBAP1 CPAP RMI1 ELMO1 MCM7 UPF3B DDX19A FAM193A TNIP1 DHRS7 ZMYND11 PPFIA1 SARAF METTL18 RB1CC1 TXNDC15 PDCD11 RAB5A MINDY1 TNKS2 STAT6 PELI2 PLIN3 STXBP5 TGFB1 ERGIC2 DPF2 PPP6R3 LIN7A HMG20A RCL1 COP1 PHF21A PPP1R15A CHIC2 RBM22 XPO4 PTCH1 TMCO6 NCF4 GOPC XKR8 ZNF594 ZMYM2 MRPL57 VPS41 FOSL2 EDEM2 ZNF792 TOMM70 ZNF717 TTC33 TENT4A ZNF597 RPS7 PDHA1 CUL3 PACSIN2 FBXO31 USP10 RASA2 DGCR2 METAP1 KDM6B SLC35A2 QTRT1 PYCARD NLRC3 TOP1 SCO2 SLC43A2 HNRNPR MAP1S ORC5 ESF1 TGFBR2 USP32 SLC30A9 ZNF746 RPL29 FOXO4 MSRB2 RPS29 WWP2 CRY1 LTBP2 RCOR1 MCCC1 OTX1 RALB TRADD MEFV FLII VPS26A FMNL1 TIMM23 MOB3A REEP5 ZBTB6 TXNRD1 GTF2H4 LRRC25 YIPF3 EXOC2 MFGE8 DRAM1 SCMH1 ZNF621 MAFB GPATCH2 RAB5C COX10 TRAT1 MCTP2 IL10RB PPM1M KRABD5 GCA CASP9 WDCP TMEM116 NOP56 PILRA ZW10 DGAT2 RTN3 CASS4 NUP160 CDKAL1 PRF1 EHBP1 LILRB1 SRPRB FBXO33 DDHD2 TMEM185A SLC7A6OS TIMM17B ERCC5 NRBP2 PPP1R16B PTPN4 SLC6A6 TMEM127 LNX2 INKA2 COIL SNRPB2 EIF1AX KIF3A STAT3 RANBP6 NUDCD3 EIF2B5 KMT2E GMFG TAOK1 RBAK USP3 PMS1 PPP3R1 PDIK1L HPCAL4 MRPS27 MORC3 ZFAND5 SP3 SLAMF7 ITPR3 NFIL3 DDX20 SDF4 TPP2 NOTCH1 KDM2A GIMAP5 PFDN4 PHKA2 RRN3 MTA2 CEACAM4 NUAK2 LYN LYRM2 GSS MRPS12 POLR2K EIF2B4 RHOG RAB31 MED13 UBR1 IRF2 GBE1 RAB1A PELI1 H1-2 LCMT2 EXOSC5 SLC25A36 TNFSF10 ZNF510 PREX1 PRKCA LYRM1 GNA13 TAPBP MRPL46 NOL11 UNC13D ECE1 PTAFR TBC1D22A MXD1 UBN1 CKAP4 ZNF146 IL1R1 SLC25A26 ZNF232 PA2G4 CMTR2 ZNF485 TRUB1 MAP3K3 MAP3K2 TMX4 TPT1 RALGAPA1 ZXDB F5 FPGS P4HTM RGS19 ZBTB7B NUP37 IRAG1 ZNF664 SLC9A7 NR1D1 TRIM16 SMAD3 STAT4 NBEAL2 UBL3 KIF20B PRMT7 RPS8 PIK3CD GRB2 PYCR2 CHST11 PPP1R10 NOP10 HCK SS18 SMARCD2 TRAPPC5 TTC27 DHX34 ZNF438 ZNF662 SURF2 ZNF600 RINL N4BP1 MARS2 G3BP1 TASP1 RPS6KA1 PSEN1 LBR PRRC2A VPS28 NUP205 UBXN6 RIC3 RPS4X STARD4 MEF2B SLC16A3 XPO6 ZFYVE16 RAB7A ZNF267 NOLC1 WBP2 ZNF75A PHOSPHO1 RPS23 FPR1 PPP1R12A LY9 ZFP62 TMEM59 WDFY3 HAUS3 CSNK1D C5AR1 WBP4 STX7 HCLS1 TMED2 GTPBP8 UBXN2B CWC27 DNAJC2 COPS4 RRM2B RWDD2A GRIPAP1 MAP7D3 DPEP3 VPS4B WDR26 ZNF451 KLF12 NCF2 CDK19 RNASEL ERV3-1 GNG10 ZNF607 BTN2A1 THOC2 NUP54 RASSF3 RBM18 SELENOO SIDT1 RNF149 SLC19A1 NPM1 TANK PKIG ZHX2 ZNF384 NSUN5 LAMP2 PLCXD2 USHBP1 SFXN5 ILF3 RPL6 TSC22D4 NECAB2 MORC2 MRPL9 RNF185 CDC23 RAB3D TATDN1 TYMP YIPF4 KBTBD12 YES1 RHBDD2 PACS2 CARNS1 SNX11 SRGAP3 SUMO1 MRPS17 MAPK14 NIPBL ZCCHC10 MTMR10 SF3A3 SSBP2 PRKACA EMG1 INTS6 UBIAD1 NCBP2 CSTA PIP4P2
